Source: Rummagene, which extracts columns of genes from supplementary tables. Genes are given as human symbols even where the study used another organism, and not in the table's order.

Genes (8): CEP170B, CHMP6, CTNND1, FBXL16, KRT71, MSLN, NBEA, RPLP0
Column: pone.0170999.s003.docx-0-Unnamed_0
Caption: Real-time PCR primers were designed with Primer-Blast and checked for specificity and efficiency (**S1 Table**)  Features of real-time PCR primers employed within the miR-CATCH pipeline.For each primer pair, the sequence, the amplicon length in bp, the concentration in PCR mix and the efficiency calculated with serial dilution of cDNA from untreated Mero-14 cells are given. Data for KRT1 are not available since this gene was not expressed in this cell line.(DOCX)  Click here for additional data file

Paper: PMC5268774
